Source: Rummagene, which extracts columns of genes from supplementary tables. Genes are given as human symbols even where the study used another organism, and not in the table's order.

Genes (611): AAMP, ABTB1, ACOT11, ACOT7, ACTR2, ACTR3, ACTRT3, ADCY7, AKIRIN1, AKIRIN2, ALAS1, ALDH2, ALDOA, ALYREF, ANKRA2, ANP32B, ANXA3, AP1B1, AP2M1, AP2S1, APBB1IP, ARHGAP27, ARHGEF10L, ARID5A, ARL6IP1, ARPC2, ARPC3, ARRB2, ARSB, ATF3, ATF4, ATG3, ATP5MC3, ATP5MK, ATP6AP2, AZIN1, B4GALT1, BCL10, BHLHE40, BIRC3, BLK, BLOC1S1, C1QB, CAB39, CALM3, CAPG, CAPN2, CAPNS1, CCAR1, CCL3, CCL4, CCND3, CCNDBP1, CCNI, CCNL2, CCR7, CCT2, CD2AP, CD37, CD40, CD46, CD47, CD79A, CD83, CDC42, CDC42SE1, CDC42SE2, CDKN1A, CDKN1B, CEBPZ, CHCHD4, CHD2, CHD4, CHMP2A, CHRAC1, CIRBP, CLDND1, CLK3, CMTM3, CMTM6, CMTM7, CNBP, CNN2, CNOT1, CNOT7, CNP, CNPY3, COP1, COPS3, COQ10B, COTL1, COX6B1, COX7A2L, COX7B, CPSF6, CREBZF, CSDE1, CSF1R, CSK, CSNK1D, CSRP1, CTDNEP1, CTSB, CTSF, CTSH, CTSW, CWC15, CXCL2, CXCR4, CXCR5, CYB5R3, CYBA, CYLD, CYRIB, DAGLB, DAP, DAZAP2, DDIT3, DDIT4, DDX17, DDX24, DEDD2, DEF6, DGKA, DHX15, DNAJB1, DUSP1, DYNLT1, E2F4, EEF2, EFHD2, EGR1, EIF1B, EIF3B, EIF3C, EIF3D, EIF3G, EIF3K, EIF3M, EIF4A1, EIF4A2, EIF4A3, EIF4B, EIF4G2, EIF5, EIF5A, ELF1, ELOB, ELOC, EMC3, ENO1, ESD, ETF1, ETFB, EZR, FAM120A, FAM241A, FAM32A, FAM53C, FBXL5, FERMT3, FGD2, FGD3, FHL1, FIS1, FKBP1A, FKBP8, FLI1, FOSB, FYB1, GABARAPL1, GAK, GAPDH, GIMAP5, GLUL, GMIP, GNAI2, GNLY, GNS, GOLPH3, GPBP1, GPI, GPR18, GPX1, GRAMD1A, GSN, GTF2H1, H2AX, H2AZ2, H2BC21, HCST, HDAC5, HERPUD2, HES1, HHEX, HIF1A, HLA-A, HMGB2, HMGCR, HMGN2, HNRNPA1, HNRNPA2B1, HNRNPAB, HNRNPDL, HNRNPK, HNRNPM, HNRNPR, HNRNPUL1, HP1BP3, ID2, IDI1, IDO1, IER2, IFI27L2, IFI30, IFNAR2, IFRD1, IK, IL27RA, IL2RG, ILKAP, INPP5D, INSIG1, IRAK2, IRF1, IRF8, ISCA1, ITGAL, ITGB1, ITGB2, ITM2B, ITM2C, JAK1, JPT1, JTB, JUN, JUNB, JUND, KARS1, KCMF1, KCTD20, LAPTM5, LASP1, LDHA, LENG8, LFNG, LIMD2, LITAF, LMO2, LRCH4, LSP1, LTB, LUC7L3, LY6E, LY86, MACROH2A1, MAN2B1, MAP1LC3A, MAP2K3, MAP3K8, MAPK14, MARCKS, MATR3, MCL1, MCTP2, MED15, METAP2, METTL9, MFNG, MLF2, MMADHC, MORF4L1, MORF4L2, MPC1, MPEG1, MPIG6B, MRPL52, MRPL55, MS4A1, MSN, MT-ATP6, MT-CO1, MT-CO2, MT-ND5, MTCH1, MTDH, MYLIP, NARS1, NCOA4, NELFB, NFKB2, NFKBIA, NFKBIE, NGDN, NINJ1, NME2, NONO, NOP53, NPM1, NRAS, NRBP1, NSA2, NSMCE3, NT5C, NUCB1, NXF1, OAT, ODC1, ORMDL3, OS9, OSBPL9, PABPC4, PABPN1, PACSIN2, PAF1, PAFAH1B1, PAIP1, PAIP2, PCBP2, PCNA, PCNP, PDCD4, PDP1, PELI1, PFKFB3, PGAM1, PHF11, PICALM, PIH1D1, PIK3R4, PIM1, PITPNB, PKN1, PLBD2, PLEKHO2, PLSCR1, PNISR, PNN, PNRC1, PNRC2, POLR2B, POLR2E, POLR2I, POLR2L, PPIA, PPIF, PPP1CB, PPP1CC, PPP1R15A, PPP1R16B, PPP2R5A, PPP2R5C, PPP4C, PPP6C, PRELID1, PRP4K, PRR13, PSMA1, PSMA2, PSMA7, PSMB1, PSMB10, PSMB4, PSMD3, PSMD8, PTGES3, PTPN18, PTTG1IP, PYCARD, QSOX1, RAB11A, RAB11B, RAB14, RAB1B, RAB21, RAB24, RAB27A, RAB2A, RAB31, RAB5C, RAB7A, RAB8B, RAB9A, RABAC1, RABGEF1, RACK1, RAD21, RALB, RAMP2, RAP1B, RASA3, RASGEF1B, RASSF1, RBBP7, RBM17, RBM22, RBM3, RBM39, RBM5, RCSD1, RELA, REPS1, RETREG2, RGS1, RGS19, RHOG, RIDA, RILPL2, RIOK3, RIPK2, RIT1, RNASEK, RNASET2, RNF10, RNF114, RNF122, RNF181, RNPS1, ROMO1, RPL11, RPL14, RPL15, RPL21, RPL23A, RPL28, RPL30, RPL32, RPL34, RPL35, RPL37A, RPL7, RPN1, RPS10, RPS16, RPS19, RPS23, RPS3, RPS7, S100A12, S100A8, S100A9, SAMSN1, SAP18, SAP30BP, SARAF, SARNP, SASH3, SAT1, SATB1, SC5D, SCP2, SCYL1, SDHB, SDS, SEC22C, SEC61B, SEC61G, SEH1L, SELENOK, SELENOS, SELENOT, SERBP1, SERP1, SERTAD1, SF1, SF3B3, SF3B6, SFT2D1, SGK1, SH2D3C, SH3BGRL3, SH3GLB2, SHC1, SHKBP1, SIGIRR, SIPA1, SIRT7, SIT1, SKAP2, SLA, SLAMF6, SLC11A1, SLC1A1, SLC25A33, SLC25A39, SLC2A3, SLC35B2, SLC38A2, SLC39A13, SLC40A1, SLC44A2, SLC71A1, SLC75A1, SMARCA5, SMCHD1, SNRNP70, SNRPD2, SNU13, SNX20, SOAT1, SP140L, SPAG7, SPCS3, SPOCK2, SPOP, SQOR, SRGN, SRP19, SRRT, SRSF1, SRSF2, SRSF3, SRSF5, SRSF6, SRSF7, SSR1, SSR4, STAT1, STAU1, STK17A, STK38, STMN1, STX4, STX7, SUB1, SULT1A1, SUMO3, SURF4, SWAP70, SYAP1, SYNE1, SYNGR2, TAF10, TAF1D, TAGLN2, TANK, TBC1D10C, TCEA1, TCF25, TCIRG1, TCP1, THBS1, TIAL1, TKT, TLE5, TMEM14C, TMEM214, TMEM41B, TMEM50B, TNFRSF1B, TNIP1, TOB2, TPM3, TPT1, TRA2A, TRA2B, TRAPPC2L, TSPAN3, TUBA1B, TVP23B, TXNDC11, TYROBP, U2AF1, UBA52, UBD, UBE2D2, UBE2G1, UBE2J2, UBE2V1, UBL3, UBL5, UBTD1, UBXN1, UNC119, UQCRH, USP18, USP3, UTP6, UXT, VAC14, VAMP8, VAPA, VASP, VAV1, VDAC3, VMP1, VNN2, VPS4B, WARS1, WASF2, WDR1, WHR1, WIPF1, WIPI2, YPEL3, YPEL5, YWHAB, YWHAE, YY1, ZC3H12A, ZC3H7A, ZFAND5, ZFAND6, ZFP36, ZFP36L1, ZFP36L2, ZMYND11, ZNF207, ZNF75D, ZRANB2, ZYX
Column: pone.0039094.s009.xlsx-C4_high-Gene_name; pone.0039094.s010.xlsx-C4_high-Gene_name

Genes (619): ABCB6, ABCE1, ABHD13, ABHD17C, ABHD5, ABRAXAS2, ACAP3, ACKR3, ACOX1, ACP6, ACSS2, ACTR6, ACVR1, ADH5, ADI1, ADNP2, ADORA3, ADPGK, AFG2B, AGPAT5, AHCYL2, AKAP7, ALDH18A1, ALDH7A1, ALG14, ALG8, ALKBH4, AMN, ANKRD22, ANKRD27, ANKRD9, AP1S3, AP2B1, AP3S2, AP4S1, APBA3, APOM, APOOL, AREG, ARF5, ARFIP1, ARHGAP18, ARHGAP24, ARL1, ARL2, ASB11, ATG4C, ATP10D, ATP6AP1, ATP6V0A2, ATXN7L2, AVPR1A, B3GNT5, B9D2, BAG1, BDH2, BET1, BET1L, BLOC1S4, BLVRA, BNIP3, BOLA1, BOLA3, BORCS5, BRAP, BRD7, BTBD10, BYSL, CAPS, CBR3, CCDC137, CCDC22, CCDC25, CCDC50, CCHCR1, CD1D, CD7, CDADC1, CDC26, CDC50A, CDK10, CDK4, CELF1, CENATAC, CENPC, CETN2, CETN3, CHAF1B, CHCHD1, CHST1, CIBAR1, CILK1, CISD1, CLIC4, CLP1, CLYBL, CMTM4, CNEP1R1, COA3, COG8, COQ3, CORO1C, COX11, COX8A, CPE, CPM, CPSF2, CRBN, CRYBG2, CSNK1G2, CSTF2, CTNS, CTPS1, CTSZ, CXCL10, CYB561D1, CYB5A, CYP27A1, CYP2S1, DAD1, DAP3, DAPK3, DCP2, DDAH2, DDHD1, DDX20, DDX55, DEDD, DERA, DHX32, DMAP1, DNAJB14, DNAJC17, DNAJC19, DNAJC2, DNAJC22, DNAJC5, DOHH, DOLPP1, DONSON, DPY30, DRG1, DRG2, DSTYK, DTD1, DUSP14, DUSP29, DUSP3, DVL1, DYRK1B, DZIP3, EAF2, EBAG9, EBP, ECI1, EEFSEC, EIF2S3, EIPR1, ELK4, ELL3, ELMOD2, EMC2, EME1, ENTPD4, ENY2, EPN1, EPS15L1, ERAL1, ERAP1, ERP27, ETS1, EXOSC10, EXOSC4, EXOSC8, F11, FAF2, FAHD1, FAM107B, FAM3A, FARSA, FBXO22, FBXO4, FBXW7, FGFR1OP2, FGR, FIG4, FITM1, FIZ1, FLAD1, FMC1, FOXS1, FRMD4B, FTO, FTSJ3, FUNDC1, FZR1, GAB1, GALNT6, GAMT, GART, GAS7, GATA3, GBP5, GDAP2, GDPD1, GDPD5, GEM, GEMIN4, GEMIN8, GGCX, GIMAP6, GK, GKAP1, GLO1, GLRX2, GLRX5, GMDS, GMFB, GNPAT, GNPDA2, GOLGA5, GOLT1B, GOSR2, GPN2, GRB2, GSTO1, GTF2F2, GTF2H2, GTPBP1, H1-2, H2AC25, H2BC12, HACD3, HACD4, HADH, HAGH, HAUS8, HDAC6, HDHD2, HERC5, HIBCH, HLX, HMG20A, HMGXB4, HPCAL1, HSCB, HSD17B7, HSPBP1, IFIT5, IFRD2, IL13RA1, IL1RAP, IL7, IMP4, INO80B, INVS, IP6K2, IPO13, ISOC2, ITPA, IVD, JAGN1, KCTD10, KCTD9, KHDRBS1, KIAA2013, KIF3C, KIRREL3, KLF5, KLHL13, KLHL28, KLHL7, KLRB1, KLRK1, KPTN, KRTAP12-2, KRTCAP2, KYAT3, LDLR, LENG1, LIN52, LLGL1, LRATD2, LRRC28, LRRN2, LSM12, LSS, LYSMD2, MAD1L1, MAD2L2, MAGEH1, MAGOHB, MAP9, MAPKAP1, MAT2B, MBD1, MBD4, MBNL1, MBNL2, MCAT, MDM2, MED17, MED27, MED29, MED31, MEF2C, METTL13, MFAP1, MGST2, MGST3, MIA2, MIER2, MIGA2, MLH1, MMGT1, MMUT, MNAT1, MPZL3, MRPL1, MRPL15, MRPL18, MRPL37, MRPL4, MRPL44, MRPL46, MRPL48, MRPS16, MRPS21, MRPS27, MRPS33, MRPS34, MTA2, MTARC2, MTERF4, MTF1, MTF2, MTFMT, MTO1, MTX2, MVD, MYBL2, MYG1, NAA60, NAB2, NABP2, NAGK, NAPG, NAPRT, NCOA5, NCOR1, NDRG2, NDUFS1, NEDD4L, NELFA, NFX1, NIPSNAP3A, NIT1, NLGN2, NLRX1, NME4, NMRAL1, NOD2, NOL10, NOXA1, NR2C1, NRF1, NRIP3, NSMCE2, NSMCE4A, NSUN3, NTAQ1, NTHL1, NUDT17, NUDT7, NUP133, NUP58, NUSAP1, NXPE3, NXT1, NXT2, OBI1, OGFOD1, ORC1, ORC4, ORC6, OSGIN1, P4HTM, PAPOLA, PARD6A, PARP16, PCBP3, PCCA, PCGF3, PDCL3, PDE2A, PDXP, PDZK1IP1, PEF1, PEX19, PFDN5, PHF6, PHTF1, PHYHIP, PIGB, PIGM, PIGW, PIK3C3, PLA2G12A, PLK1, PLPBP, PLRG1, PMEPA1, PMPCA, POC1B, POLH, POLR1B, POLR1E, POLR3F, POMK, POP5, POP7, PPCS, PPP1R12A, PPP1R2, PPP1R21, PPP1R37, PREP, PRMT5, PRPF6, PRPSAP1, PSEN1, PSKH1, PSMD9, PTCD2, PTGR3, PTPRC, PXMP2, PYROXD1, RAB29, RABL3, RAD51AP1, RAP1GAP, RBM11, RBM19, RDX, REEP4, RHOT1, RNF121, RNF2, RNF6, ROCK1, RPAP3, RPE, RPL24, RPP14, RPS26, RRAS, RRP15, RTF1, RUSC1, RWDD4, SCARB1, SCML4, SCNM1, SDF2L1, SELENON, SEMA4F, SEPHS1, SERGEF, SESN2, SETD3, SGSM3, SHQ1, SIAE, SIAH1, SIKE1, SIL1, SLAMF9, SLC15A2, SLC17A9, SLC1A4, SLC22A5, SLC25A12, SLC25A22, SLC25A24, SLC25A26, SLC25A29, SLC25A30, SLC26A11, SLC26A6, SLC30A7, SLC35E3, SLC39A1, SLC8B1, SLF1, SMC4, SNAP47, SNAPIN, SNRPB2, SOCS4, SOCS5, SOX5, SPG11, SPRN, SPRY2, SPRYD4, SPTSSB, STAM2, STAMBP, STARD5, STIP1, STK3, STN1, STX8, SUV39H1, SYN1, SYNRG, TAB1, TACC3, TAF12, TBC1D22A, TBCE, TBXA2R, TBXAS1, TCTN1, TDG, TDRD3, TEAD3, TES, TEX261, TFB1M, TFF2, TGDS, THAP8, THEM4, THRA, THTPA, TICAM1, TICAM2, TJP3, TLE1, TM2D1, TMCC3, TMEM128, TMEM135, TMEM151A, TMEM161A, TMEM167B, TMEM168, TMEM185A, TMEM204, TMEM208, TMEM25, TMEM41A, TMEM51, TMEM86B, TMPO, TNFRSF4, TNFSF13B, TONSL, TOX, TPM2, TPP2, TRAF5, TREM2, TRMT10A, TRMT11, TRMT5, TRNAU1AP, TRPT1, TSEN15, TSN, TSNARE1, TSPAN33, TTC23L, TTF1, UBA6, UBE2C, UBE2D1, UBE2D4, UBE2L6, UBOX5, UBXN8, UCHL5, UCK1, UFD1, UHRF1, UIMC1, UNK, URGCP, UROS, USP21, VPS41, VPS51, VRK1, VRK2, VTA1, WASHC3, WDR54, WDR81, XPO4, XRCC5, YIPF2, YJU2, YKT6, ZC3H10, ZC3H8, ZCCHC3, ZDHHC20, ZDHHC6, ZFP64, ZFYVE21, ZNF274, ZNF33B, ZNF547, ZNF567, ZNF592, ZNF830, ZWINT
Column: pone.0039094.s009.xlsx-C4_medium-Gene_name; pone.0039094.s010.xlsx-C4_medium-Gene_name

Genes (574): AACS, ABCA4, ABCD3, ABCF3, ACAD9, ACAP2, ACBD7, ACHE, ACIN1, ACY1, ADA, ADAMTSL4, ADIPOR1, ADPRH, AFF3, AIF1L, AKT1, AKTIP, ALDH6A1, ALG6, AMT, AMY2A, ANGPT2, ANKRD37, ANKS4B, ANPEP, ANXA11, AP3D1, APLP1, APP, APRT, ARL11, ARL15, ARL3, ARL4D, ARMC9, ARMCX2, ART3, ASB2, ASCC1, ASGR2, ASPH, ASPM, ATAD2, ATF2, ATF6, ATG7, ATOSB, ATP2A1, ATP5MG, ATP5PD, B3GALNT1, BACE1, BAG6, BAMBI, BAX, BCAP29, BCAT1, BCO2, BDP1, BOK, BRCC3, BRD9, BRI3BP, BTD, BZW1, C1R, C3AR1, C8A, CABP2, CAMK1G, CAMTA1, CARD19, CARNS1, CASP4, CASZ1, CBX8, CCDC88A, CCK, CCL24, CCNF, CCR5, CCR9, CCS, CD164L2, CD55, CD6, CDC20, CDH1, CDH2, CDK18, CDKAL1, CDKL2, CELF4, CEP89, CFDP1, CHEK1, CHRM4, CHST12, CKAP2, CLEC6A, CLEC7A, CLIP1, CNGB1, COL17A1, COX6A1, CPA5, CPNE2, CPNE8, CPSF3, CREB3L2, CREB3L3, CRYZ, CSF3, CSPG5, CTNNBIP1, CTSC, CUEDC1, CWC25, CYB5R5, CYP20A1, CYP2J2, CYP2R1, CYSLTR2, DAG1, DBN1, DCPS, DDR1, DDX18, DDX25, DEF8, DERL3, DESI2, DET1, DFFA, DGAT2, DGCR2, DHDDS, DHRS13, DISP1, DLC1, DLK2, DLST, DNAJB13, DNAJB4, DORIP1, DPH5, DPYSL3, DRC10, DRC8, DRC9, DUSP10, DUSP19, DYNC1I1, DYNLRB2, ECHDC1, EFEMP2, EFNA5, EIF2AK2, EIF2B1, EIF3J, ELF2, ELF3, ELMO3, ELOVL4, EPB41L4A, ERG, ESAM, ESF1, EXO5, EXOC1, EXOC5, F2RL3, FABP3, FADS2, FAIM2, FAM149B1, FAM20B, FAM89A, FANCC, FAR2, FBF1, FBXL8, FBXO36, FBXO47, FBXW9, FGD5, FGF1, FGFR1, FKBP1B, FKBP5, FKBPL, FOLR2, FPGS, FRS3, FRZB, FXN, GAST, GATAD1, GBF1, GCNT2, GFPT1, GFPT2, GGH, GHR, GHSR, GNB2, GNG3, GPR162, GPR4, GPR62, GPRASP1, GRAMD2B, GRAMD4, GRB14, GTF2H3, GUCY2C, H1-3, HAUS1, HAUS7, HBM, HDAC11, HDLBP, HEPACAM2, HES6, HIF1AN, HMGB3, HMOX2, HOMER1, HORMAD1, HOXB4, HOXC4, HPS6, HR, HSD17B13, HSDL2, HSPA12B, ICE2, IFT22, IL17RB, IL1R2, IL20RA, IL20RB, ILDR1, ILDR2, INSL6, IQCC, ITGAV, IVNS1ABP, JAKMIP2, JKAMP, KANK2, KAT2B, KCNMA1, KCTD19, KCTD7, KDM1A, KDSR, KIF20B, KIF2A, KPNA6, KRCC1, KRT80, LAMA4, LAMB3, LARP7, LARS2, LAS1L, LCLAT1, LDLRAP1, LHFPL3, LIMK2, LIMS2, LIX1L, LMCD1, LRATD1, LRP6, LRR1, LRRC25, LTAP1, LTBP1, LY6D, LY6G6F, LYPD3, LYRM2, MAG, MAOA, MAP2, MAP2K6, MAPDA, MAPK8IP1, MCAM, MED20, MEIG1, METTL17, METTL8, MFSD6, MFSD6L, MIA, MIEF2, MIS18A, MLC1, MMP3, MND1, MNS1, MORN3, MPI, MPV17, MPZL1, MTHFD2, MTMR11, MTRF1, MTUS1, MTX1, MVK, MXRA8, MYO19, MYT1L, NAA16, NAA35, NAMPT, NAPA, NAPB, NBEAL1, NDRG4, NDUFA10, NECAB2, NEMF, NFIA, NME3, NMNAT2, NNAT, NPR2, NR3C1, NSUN6, NTNG2, OBSL1, OLFM1, OLFM4, OR12D2, OXSM, OXSR1, P2RY13, P3H2, PBLD, PCGF1, PCGF5, PDLIM2, PDZK1, PERP, PFKM, PHF3, PIP5KL1, PITX2, PKLR, PKNOX1, PLA2R1, PLEKHA1, PLEKHA2, PLEKHB1, PMVK, PNPLA1, PNPLA4, PNPO, POFUT1, POGLUT1, POLR2A, POLR3GL, POLR3H, PON3, PORCN, POU6F2, PPIP5K1, PPP1R42, PPP3R1, PRICKLE3, PRKCH, PRKRA, PRMT6, PROCA1, PRPF39, PRR11, PRRG1, PSENEN, PSMD10, PSMD4, PTER, PTK2, PUSL1, QRICH1, QRSL1, RAB11FIP2, RAB13, RAB30, RAB39B, RAB3A, RAB40B, RABEP1, RAD51D, RAET1E, RARRES1, RASGRP4, RBBP9, RBM14, RBMX, RBP1, REV1, RHPN2, RIOK2, RNASE13, RNF115, RNF128, RNF38, RPAIN, RPL22L1, RPP38, RPS6KB1, RPUSD1, RUMY1, RUSC2, S100A2, S100A3, SALL2, SARM1, SAT2, SCN1B, SCN4B, SDC1, SDF2, SDHAF3, SDSL, SEC22B, SERF1B, SERPINB5, SEZ6L2, SFT2D2, SGCB, SHD, SHPK, SIRT4, SLC12A5, SLC16A3, SLC16A7, SLC19A3, SLC22A17, SLC22A23, SLC25A40, SLC27A4, SLC27A5, SLC29A3, SLC5A12, SLC67A1, SLC6A12, SLC6A6, SLC7A1, SLC9A1, SLU7, SMAD9, SMARCD1, SNAPC5, SNX29, SNX7, SOCS3, SORBS1, SPDEF, SPEG, SPEM1, SPON1, SQLE, SRPK2, ST14, ST3GAL1, STAM, STAP2, STAT5A, STIMATE, STK39, STMN3, STX6, SUGT1, SVOPL, SYNC, SYNPO2, SYP, SYS1, SYT1, TAGLN, TBC1D19, TBC1D2, TBC1D23, TBC1D24, TBL2, TCAF1, TCEAL4, TEAD2, TENT5B, TGFB1I1, TGM1, TGS1, THAP4, THAP5, THBS3, TIMM9, TIMP1, TLCD5, TLN1, TLR7, TMEM100, TMEM107, TMEM198, TMEM218, TMEM237, TMEM278, TMEM52, TMEM53, TMEM65, TMEM81, TMLHE, TMOD1, TNFSF8, TOP1, TPPP, TPX2, TRAIP, TRAPPC12, TRAPPC2, TRIB3, TRIM10, TRIM17, TRIM32, TRIM45, TRIP10, TRUB2, TSPAN2, TSSK4, TTC16, TTC38, TUBD1, TXNIP, U2SURP, UNC93A, UPK2, UQCRQ, WASL, WDR38, WNK2, WNT10A, XPA, XRCC6, XRN2, YDJC, YWHAG, YWHAQ, ZBTB16, ZBTB6, ZEB1, ZEB2, ZFTRAF1, ZFYVE19, ZIM2, ZMYM2, ZNF14, ZNF19, ZNF280B, ZNF382, ZNF565, ZNF577, ZNF599, ZNF609, ZNF674, ZNF692, ZNF713, ZNF75A, ZSCAN12
Column: pone.0039094.s009.xlsx-C4_low-Gene_name; pone.0039094.s010.xlsx-C4_low-Gene_name

Genes (582): AADAC, ABCA9, ABI1, ACAP1, ACBD3, ACOT8, ACP2, ACTG2, ACTL7A, ACTR8, ACVR2A, ADAM32, ADAMDEC1, ADAMTS1, ADAP1, ADAT1, ADGRD1, ADH1C, ADIPOQ, AFAP1L1, AGPAT3, AK7, AKAP8L, AKR7A2, AMPD1, ANGPT4, ANK1, ANK3, ANKRD1, ANKRD39, ANKRD6, ANXA13, AP1M2, APOA4, AQP11, ARHGAP29, ARHGEF25, ARL10, ARL8B, ASZ1, ATP1B1, ATP1B3, ATP5F1C, ATP6V0B, ATP6V0D1, ATP6V0D2, ATP6V1C2, ATP6V1E2, ATP8B3, ATRN, B3GALNT2, B3GNT9, BARD1, BAZ2B, BBS12, BBX, BCAR1, BCAR3, BCAS1, BCL2A1, BCL2L2, BDH1, BID, BMF, BMP2, BNIP2, BNIPL, BPI, BRAT1, BTC, C1QTNF6, CABP1, CADPS2, CALR3, CAPN3, CARF, CAVIN2, CBLN2, CBR1, CBX1, CBX6, CCDC149, CCDC3, CCDC34, CCDC91, CCL19, CCL20, CCPG1, CCR10, CCR4, CD177, CD200, CD300LG, CD34, CD40LG, CD5L, CD80, CDC25C, CDC45, CDH17, CDIP1, CDK20, CDKL4, CEBPG, CENPF, CENPW, CEP112, CEPT1, CES2, CFAP100, CFAP45, CFAP53, CFI, CHAD, CHCHD3, CHRNA1, CHRNA3, CIDEA, CIT, CKS1B, CLCN7, CLDN12, CLEC14A, CLEC1A, CLIC3, CLPTM1L, CMBL, CNGA1, CNPPD1, COMMD5, COQ4, COX18, COX7A2, CRABP2, CREB1, CRP, CRYL1, CRYM, CSDC2, CSPP1, CST3, CTLA4, CTNNBL1, CTXN3, CUL1, CUL5, CXCL14, CYB561, CYP26A1, CYP2U1, CYP39A1, CYP4A22, DAXX, DCLRE1C, DCUN1D4, DDN, DDR2, DGKH, DHX40, DIAPH2, DIS3, DKK3, DLGAP5, DLX4, DMD, DNAI7, DNAJC7, DOK4, DPH2, DUSP26, DUT, ECE2, ECI2, EEF1A2, EFHD1, EFNA4, EHF, EID2, EIF4E2, EMP2, ENOSF1, ENTPD8, EPDR1, EPHX2, ERCC6L, ERGIC3, ESM1, EXOC6B, EXOSC2, EXTL2, FBLIM1, FBXO17, FBXO2, FBXO28, FBXO5, FCGR1A, FECH, FGF12, FGF2, FGL1, FLNA, FLT3LG, FN3K, FOLH1, FSCN2, FSD1, FSTL1, FXYD3, FYTTD1, FZD1, FZD3, GAA, GAL3ST3, GATC, GBP1, GBP6, GCAT, GCNT1, GEMIN6, GINS3, GLCE, GLI1, GNGT2, GPAA1, GPD2, GPHN, GPHRA, GPLD1, GPM6B, GPR107, GPR21, GRIK1, GSPT1, GTF2IRD2, GTSF1, GUCY1A1, HAAO, HAL, HAO2, HBP1, HBQ1, HCK, HEMGN, HINT1, HNF4A, HOXA9, HOXB3, HOXB7, HRC, HS1BP3, HSD17B4, HSPB2, IARS2, IFFO1, IFIT2, IFNAR1, IFT74, IGF1R, IGFBP5, IGHMBP2, IGSF8, IKBIP, IKBKB, IKZF2, IL11RA, IL17RC, IL34, IP6K3, IRF3, ITGA5, ITLN1, JPH2, JUP, KCNAB3, KDM6A, KHK, KIF20A, KIF23, KIF5B, KIN, KLF1, KLHDC10, KLHL9, KLRC2, LAMC1, LARP6, LAX1, LBR, LDAH, LGALS3, LGALS8, LIN7A, LIPT1, LIX1, LMAN2L, LMBR1, LOXL4, LPGAT1, LRP10, LRP4, LRRC10, LRRC14, LRRC8E, LYPLAL1, LYST, MAB21L1, MANSC1, MAP10, MAPK12, MAPK15, MAPK6, MAPK9, MCFD2, MCM4, MCOLN1, ME1, ME3, MED22, MIPOL1, MLLT3, MOGAT1, MORN2, MPHOSPH9, MPO, MPP7, MRM1, MRPL17, MS4A14, MSANTD4, MSMB, MT3, MTERF2, MTG1, MTHFSD, MTRR, MUSTN1, MVB12B, MYH11, MYL1, MYL6B, MYO1D, NAPEPLD, NASP, NCAPG2, NCDN, NDST2, NDST3, NDUFA7, NDUFAB1, NDUFAF2, NEIL1, NEIL3, NEU3, NFE2L3, NFKB1, NFKBIZ, NGEF, NGF, NHERF2, NHERF4, NKAPL, NKD1, NKG7, NOCT, NOL8, NOP56, NPPA, NPRL3, NRN1, NSUN5, NTF3, NTN4, NUDT16, NVL, OSR2, OSTN, OTUB2, OXCT2, PACSIN1, PADI1, PANX2, PAPSS2, PAQR4, PAQR8, PARD6G, PARP1, PARP14, PCDH1, PCDHA13, PCP2, PCP4L1, PCYOX1, PDGFD, PDLIM5, PDPN, PEAR1, PEBP4, PGM5, PHACTR3, PHLDB3, PHYH, PI16, PI4KA, PID1, PIGG, PIK3R3, PIR, PKIA, PLAAT3, PLAGL2, PLD3, PLEKHA6, PLEKHF1, PLOD3, PLPPR2, PLXDC1, PMCH, POFUT3, POLD3, POLI, POMT1, PPIL6, PRDM9, PRDX5, PRICKLE1, PROKR1, PRR19, PRSS23, PRSS8, PSMA3, PSMD11, PSRC1, PTCH1, PTPN13, PTPN7, PTPRN, QPRT, RAB3IL1, RAB6B, RAD9B, RALBP1, RASL10A, RBL2, RBMS2, RCC1, RCVRN, RELL2, RETREG1, RHBDF1, RHBG, RHEBL1, RHOBTB1, RHOU, RMDN2, RNASE2, RNF182, RNPEP, RORC, RPAP1, RPGR, RPL3L, RPP40, RSF1, RTKN, S100B, SAE1, SAMD4A, SAV1, SBF2, SBSN, SCAMP5, SCARA5, SCO2, SCRN3, SDHC, SDR9C7, SEC14L4, SEC62, SELE, SELENBP1, SEPTIN7, SERAC1, SERPINB1, SERPINB10, SERPINB9, SERPINF2, SESN1, SFMBT1, SH3BGRL2, SH3RF1, SHBG, SHF, SIDT2, SIRT2, SKA1, SLA2, SLBP, SLC10A7, SLC13A4, SLC15A4, SLC16A13, SLC16A14, SLC17A7, SLC26A8, SLC35A2, SLC35D1, SLC39A14, SLC3A1, SLC44A4, SLC4A1AP, SLC4A2, SLC4A4, SLC6A1, SLC6A20, SLC7A6, SMC1A, SMTN, SNAPC3, SNCA, SNX21, SOCS2, SOX18, SP7, SPC24, SPC25, SPDYA, SPIC, SPIN2A, SPINT1, SRPK3, SSRP1, ST6GAL1, STS, STXBP6, SV2B, TACR2, TBX19, TCF4, TEX9, TGFB3, THY1, TIMM22, TLCD1, TLR10, TMEM117, TMEM126A, TMEM144, TMEM219, TNPO1, TP53, TSNAX, TSPAN1, TSR1, TUSC3, TXK, UCN3, UCP2, UGT8, VCAM1, VEGFC, VGLL4, VMAC, VNN1, VWA1, WDR13, WDR24, WEE1, YOD1, ZC3H13, ZMYM1, ZNF12, ZNF200, ZNF215, ZNF423, ZNF454, ZNF470, ZNF484, ZNF500, ZNF572, ZNF574, ZNF689, ZNF691
Column: pone.0039094.s009.xlsx-C4_silent-Gene_name; pone.0039094.s010.xlsx-C4_silent-Gene_name

Genes (171): ABT1, AEBP1, ARHGEF2, ATF1, ATF2, ATF3, ATF4, ATF6, ATF6B, ATF7IP, CAT, CCDC59, CCNH, CDCA7L, CEBPA, CNOT2, CNOT7, COMMD7, CREB1, CREBZF, CYLD, DAP, DDX5, DEK, DNAJA3, E2F4, EDF1, ELF1, ELF3, ELK4, ELOA, ELOB, ELOC, EPAS1, ERCC3, ERCC5, FAF1, FOXJ3, FOXO4, FOXP1, FOXS1, GABPB1, GATA3, GTF2A2, GTF2B, GTF2E1, GTF2E2, GTF2F2, GTF2H1, GTF2H2, GTF2H3, GTF2H4, GTF2H5, GTF2I, GTF2IRD2, GTF3C2, HBP1, HES1, HES6, HIF1A, HINFP, HSF1, HSFY2, IKBKB, IRAK2, IRF3, JUN, JUNB, LMO4, MAF, MBTPS2, MED10, MED17, MED18, MED19, MED20, MED22, MED24, MED26, MED30, MED31, MED4, MED6, MED7, MITF, MNAT1, MTDH, MTF1, MTF2, MXI1, MYD88, MYT1L, NFIA, NFKBIA, NFYB, NLRP3, NMI, NOD2, NRG1, PBX3, PHTF1, PKNOX1, POLR1G, POU6F2, PPARD, PRDX3, PSMD10, PYCARD, RELA, RFXANK, RHEBL1, RIPK1, RNF31, RPS3, RXRB, SIVA1, SMAD4, SOX18, SOX5, SP1, SP2, SP7, SPDEF, SPIC, STAT1, STAT3, STAT5A, STAT6, SUFU, TACC3, TADA2A, TADA3, TAF10, TAF11, TAF12, TAF13, TAF1B, TAF1C, TAF7, TAF9, TBP, TCEA1, TCEA2, TCEAL1, TCEAL4, TCEAL8, TCERG1, TCF12, TCF19, TCF25, TCF4, TERF2IP, TFAM, TFAP4, TFB1M, TFB2M, TFCP2, TFDP1, TFE3, TFEC, TONSL, TP53, TRAF5, TSSK4, UBE2I, UBE2N, UBE2V1, ZEB1, ZNF148, ZNF345, ZNHIT3
Column: pone.0039094.s012.xlsx-B105213_178_txt-Gene_name
Caption: second cluster had all transcription factors and their related genes (total 178 genes, see **Table S4**)  Supporting file for Figure6B-Transcription factors genes cluster.(XLSX)  Click here for additional data file

Paper: PMC3386284 (part 3 of 3)
